Paper: PMC11701430 (part 1 of 2)
Source: Rummagene, which extracts columns of genes from supplementary tables. Genes are given as human symbols even where the study used another organism, and not in the table's order.

Column: ccr-24-1240_supplementary_table_5_suppst5.xlsx-Supp_Table_5-Supplementary_Table_5
Genes (1951): ZNF683 ZNF423 SH2D2A MEIS1 GALNT3 ANXA7 ANO3 RAB9B ST18 HES6 KCND2 LINGO2 PLA2G12A FAM81A FUBP1 TMEM59L CACNG1 VPS54 NOSIP C7 ZFYVE1 AVEN IGFBP2 MFSD2A NXPH2 CDC50A EPRS1 PTPN3 MTRF1 TXNDC16 BCAN PLCB1 RHAG PTPN21 UNC5C BRINP2 AIM2 NUFIP2 RAPGEF2 RPAP2 ST7 PUS7L RBFOX1 GALNTL5 HTR3A SNN METTL21C COL4A2 SYT1 ERRFI1 MTSS1 DCPS OPN3 PASD1 DCHS2 CDC45 ILDR2 TET1 KCNN4 NIPAL4 TOR1AIP2 L3MBTL4 LRRC8B AGR2 SLC38A12 KCNK2 WNT10B PAPSS2 QTRT2 PDE10A EPCAM LIMCH1 NOA1 PLAC9 SLC13A4 CNTFR MTCL1 IKZF1 DDX55 GOLIM4 ANKRD42 TRMT9B HTRA3 PRDM2 TEX22 CDH18 KLK2 RPS6KB1 ZNF862 OOEP QTMAN EDRF1 SELENOK SLC24A3 COL19A1 DNAJB4 CHRM2 TMEM171 MTPAP LCK CA3 TMEM214 CACNA1D KDR IL5RA MMS22L SACK1B NEK6 LMNA ID4 SLC47A1 HNRNPD NUDT4 INPP5J MEOX2 SERINC1 RDM1 HNRNPH1 TBKBP1 SIGLEC10 NSMAF SMAD5 CA2 SYAP1 PDCL2 MTCL3 RTN4 HIF1A GABRA2 FBXW11 TWF2 CHL1 PDK3 PSAT1 MLLT10 MON2 SCLY UNC13C PPFIBP2 RAD54L2 LCOR AGFG1 ST3GAL1 MT-CO3 STK16 SGCZ GCSAML NRXN1 H2BW2 SLC10A7 CSRNP3 STRIP2 PEDS1-UBE2V1 HS6ST2 FCGR2A UTP23 BYSL BCOR ATL2 SPTAN1 FILIP1 LARGE1 KCTD8 PTER HHAT FAM20C NFASC MPP7 PCP4 TNRC6B COPS2 TSHB CDH3 ARHGAP15 TNFRSF1B ELF2 FMN2 CARF NR5A2 KRT80 SP140L UBE2QL1 OLFM1 ZC2HC1C ODF4 PRLR ANKIB1 VCAN PLAGL1 SLC4A10 LMNB1 ARF4 SPTLC1 PLS1 TRABD2A GLT8D2 CIMIP2B ZNF410 SIGLEC1 ROBO2 PLIN1 COL14A1 SGCE DPH3 CORIN APOA4 CRYBG2 TMEM121B EIF2B2 USP30 ACTR3 HSF2 CAPN14 ZFY EPS15 SREK1IP1 CNKSR2 SHISAL1 ZNF385B BBOX1 AHCYL1 FLNB FAM78B MRPL3 RDX FGF14 CIMAP2 GRID2 MBNL3 TUNAR TBL1XR1 TMEM132D TOR3A TEX30 LDLRAD1 STPG3 PTPRF PEAK3 MLPH LAMA3 CDH24 HACD2 NIF3L1 TGFBI GRK1 C1QTNF1 ORC2 ADGRG6 DPYSL5 DNA2 FXR1 NCK2 WHR1 SYNPO2 MGAT5 SGPP1 INHBA IL16 EGF DHRS2 METTL8 ZFC3H1 SAP30 GPR157 WASF3 MT-ND4 PIK3C2G ITIH5 PARK7 EPS8 PDS5B WDR73 MTMR7 COL6A3 DNAJB11 MAP3K19 SLC25A16 VPS13A WBP4 IKZF5 MAT1A TWF1 MBD5 RAB11FIP4 STARD13 NXPH1 ASPHD1 AHRR PRPSAP1 SLC26A7 WFDC8 POLR3A TUBB4A RAD51AP2 NCBP2 NDFIP1 PAX7 PRKCQ ICA1 ANKRD60 UNC45A EGLN3 SRSF4 L3MBTL3 RAB11FIP2 HTR3B TNFRSF10A CENPI NFIA SREK1 FCN1 DDX43 PDGFRL DMRTA1 SNORC CLIC5 UBR4 BMAL2 ADSL DR1 C2CD3 CENPC KIAA0408 LAS1L RAB22A GAP43 SORCS1 RPL26L1 CEP43 TRMT10A SHISAL2B SLAMF6 FABP1 TMC7 TMEM87A CHRM3 ITPR1 GHRHR ENO4 TMUB1 DHCR24 USP10 MT-ND2 RGS7 PCF11 SLC8A3 XRRA1 BOLA3 PKIA MYL1 LSP1 PGPEP1 RGPD5 UTY NARS2 THADA ACE RASGRP3 IFI44L CDC20B LRRCC1 FGF10 LRIT3 CCN6 MYH2 MYH13 MRPL44 ARHGAP6 SNX20 PDGFD CFAP91 TRIM25 TTLL11 HNRNPLL RHOBTB2 MYPN RCN1 FAM149B1 ANOS1 DMTF1 ADGRL3 CCDC62 VSTM1 FCAMR AKR7L EBF2 PPT1 KCNJ3 MT-ND1 EBPL HCN4 CD44 NPR3 ABCC8 ANGPTL6 CLCA2 TMEM26 CPZ AMPD3 LPIN1 SCN9A ARHGAP20 DMD WAC CCNA1 AP1M1 ZP4 SUGCT CGAS NABP1 ABCG5 ZNF891 MAFB ACADS CLDN1 EEF1AKMT1 UBE2D2 MAPRE2 UTP6 ATP11C ASB7 KLHL31 ABTB2 PGBD4 TOX CMPK1 DAW1 TNIP1 RBM47 CNTN4 STAM FER TFDP1 CSRP3 CEP135 CHKB SLC27A6 MLH3 ARHGAP10 CACNG4 OTUD7A PHTF2 RAD21 NUAK1 SYNDIG1 CDCP2 GDF15 DLC1 RANBP3L ST8SIA3 ZMAT4 HEYL ADCY3 GFOD1 COL4A4 ZFYVE16 B3GAT2 WDR49 KMO BLTP3B TUBA3C LRRTM4 RUFY1 MSR1 BFSP1 CAP2 TSNAX SLC24A2 MAST4 GALC NSD1 VAV3 MFAP1 ZNF492 NASP CATSPERT ARHGAP42 TCN1 C1QBP MARCHF1 CYP2U1 PYCR3 CERS3 H4C5 COL4A6 IDE CSNK1G1 CARD6 KRT75 SEZ6L2 CPT2 SERPINE2 CNOT9 DSP TENT4B CLEC4D KRIT1 MCF2 LEF1 STAG2 MDC1 RCAN2 KANK1 HYCC2 KIT GALNT14 NSL1 SIGLEC15 GLE1 SMC6 ING3 FAAH MYH8 P3H2 HCN1 NCOA2 PPFIA4 PRKCI ACVR2A TENT5A PPP1R9A MMP12 RFC5 EMC7 MRPL13 ACTN3 ALOX15B CYREN DHRS4 CC2D1A STARD3NL KIF7 BNC1 TLCD4-RWDD3 RPL37A ESPN CHDH TAOK3 ADGRF5 TXLNG NRSN1 PPEF1 FREM3 GAD2 IL17RA EPG5 CHST9 TATDN1 NSA2 CADM3 PPP1R3A NIBAN1 IRAK4 TEKT5 EGFL6 HIPK4 CPEB2 SCNN1A PPEF2 MED12 SORCS2 TTC21B EPHA3 JPH3 MFSD6 TP63 PABPC4 SLC35D4 PIK3CB ITGA8 SEMA3E ZNF860 RASA2 OLR1 GRIN3A RASGEF1B NDST4 SLC25A53 CD36 SKIC3 LRRC4C DGKE CSNK1A1L PPP2R2C BMP6 PEX1 NR5A1 COX7A2 CD200R1 CLK3 IL37 CA9 CADPS DSG1 RARRES1 EML3 MTHFSD MTHFD1L C6 ABCA7 STX12 PAWR PRSS50 SNX30 ADIPOR2 PTCHD4 MINDY4 GAR1 CADPS2 PIK3IP1 MCTP2 MT-ATP8 MAOA HINT3 ST6GAL1 WASHC5 NPEPL1 UQCC5 SLC38A6 SGPL1 SHC4 XIRP2 MEI4 AP2S1 PEBP1 VWDE PSG9 CFAP418 MLEC ADGRB3 KCNMB2 DHX33 ZPR1 TEX10 CD6 IGFBP5 NBEAL2 TTN NIM1K PPIF RERG DNAH7 LGR5 ATG10 ORC1 TMEM59 NFYB ALG8 TIAM1 METTL2B ITGBL1 SOX6 ZDHHC13 TPP2 STRADB ZPBP WDR17 PLAC8L1 BIVM-ERCC5 SMAP1 ST6GALNAC5 SASH1 HDAC9 RCOR3 RARS1 MSS51 VPS50 NSUN6 SBNO2 LDLRAD3 RBPMS2 NKX3-2 CACNA2D1 ME1 CDK19 XIRP1 NOPCHAP1 DYNC2LI1 B3GNT2 KCTD12 WNT3A TEX36 OPCML TAFA2 HCRTR2 SALL4 RCC2 ZFP64 DERL2 SLC39A9 PDE4D LCLAT1 DLK2 MEGF9 KIF13A CSMD1 ZNF496 EBF3 AK5 TBC1D8 TRAM1 ITGA5 ARL15 FRY XRCC4 ABHD13 SMARCAL1 HADH VWA5B2 DDAH1 ZNF467 HHATL ARL6IP6 PRR5L SELENOP DDO CHMP7 POLR3D KLRD1 ADGRD1 MOB1A ARL5B NR2C1 ELMO2 SCFD1 MEP1A SLC7A13 GNAI1 OR4K5 ATP6V0E2 FBLN2 MEMO1 CCND3 XPNPEP3 SP100 ZDHHC24 PLOD1 IL1RAPL2 RBM20 CNTN6 MRAP LAMA1 PKDCC ACTR10 STMND1 GIMAP6 VCPIP1 MRTO4 GALNT17 MYB NCCRP1 IKBIP CCDC172 CCKAR POC5 ZNF343 FAT1 DPH7 PBX1 B3GALT5 GFRA1 TMPRSS15 SAMD3 FGD5 REPS1 ELOVL7 CALM3 TMEM245 CA13 ZNF682 WNT2B LRRC3B TBC1D4 SERTAD4 DCAF4 SLC35F3 CRYGN CXCL13 BRD4 MORC4 EML5 ARRDC1 POTEB2 FGFR1OP2 PLEKHH2 FAM32A PNPLA7 CDH12 CPS1 PYGL SEMA3A CTTNBP2NL LRBA TACC1 MIGA1 FKBP15 COL5A2 FGD6 CAPZA1 PLA2G4A TMX4 BNIP2 SP140 WSB2 RASGRP1 IGDCC3 RIMS1 MARVELD3 TRA2A PLCXD2 HECW1 OXNAD1 ACVR1B TRMT11 GREM2 BCAP29 CRLF1 EMP2 VWA2 PTGIR RYR2 PRDM6 CTDSPL2 PPARG PPP2R5C GINS3 KHDRBS2 NHSL1 IL20RA APPL2 MMP2 TTC1 FAM24B PEX7 DSN1 HUNK MGMT ZNRF2 CCL21 WASHC4 PLXDC2 PGBD5 SLC30A8 C1orf87 ANXA11 PHAX POLR2B TOX4 MACC1 ANKRD30BL GPR65 SLC15A4 POMZP3 TFG CELA3B CPE TGFBR3 BAZ1B PPM1M SLX4 TARM1 SORL1 NOL4 ATP13A1 PNOC EIF2AK4 LMBRD1 FBXO34 MXI1 ERH RHEX GNAO1 NEK1 MYL12A RSBN1L RPS24 PLD3 GLDC ADAM22 SCN1A CHSY3 MDGA1 ABCC2 CCAR1 SLC25A27 UGCG APOA5 IFT27 SMARCD3 SEMA6B NR4A1 USP40 CCL5 VTA1 FGFR3 VPS13C RPS27A RALGPS1 PCDHB13 ERBB3 ADCY5 NECAP1 ADGRD2 FCHO2 GRIP2 SMAD3 ANKRD10 STRAP SRGAP2C IGLL1 PLEC DLD IMPA2 ATP9A WT1 ANKRD18B NCKAP5L SMYD1 ITGAX ERCC1 UBA7 CFAP69 SNTB2 ADAM19 OPRM1 CETN3 TDRD3 ZNF395 KIAA0825 IRAG1 GOLPH3L CR1 TRIM45 MSN DUSP19 E2F5 SH3RF2 PPP1CC VSIG10 APBA1 CUL7 TMEM254 THOC2 HBG2 CFH ALDH1A3 OSBPL3 EFCAB9 CEP126 GLYAT HBS1L HTR1E MT-ND5 FAT4 FA2H SETD4 MORC3 CYB5R5 PARG LAMA4 CPEB4 ZNF142 DAG1 SEMA6D PSMG1 ZPLD1 SUZ12 FANCI ZNF212 IGFBP7 CCDC122 XIAP SKIDA1 NTRK2 OSGEPL1 TOMM20L ARL1 DOCK7 PKD1L2 GALNT7 SLC5A9 CORO1C MROH6 BRINP3 DYNC2I1 CLEC12A CAMK4 CWC22 SLC18A1 ARL17B NLGN3 ASCC3 HARS1 TBX21 CNTN1 CNTNAP2 AFF1 LEPR LYRM1 DENND2D ARAP3 DAPK1 DLGAP1 COL1A2 RHEB CASP9 NR1I2 RPA2 GRK2 MYLK4 DRG2 CDH17 CLCA4 FMOD RAP1GAP2 MT-ND4L ALOX12B APBB1IP CRYM XPOT IDO2 KRABD4 PAK4 SLC6A18 PLPP3 ADTRP ASTN1 CLEC1A PIK3R6 HMGXB3 ZMIZ1 GFUS KBTBD8 ZNF697 TLNRD1 KBTBD7 RBIS UBE2U SPON2 ST3GAL4 ADAMTS20 FGF17 NDRG1 RCCD1 IRGC LEMD1 ANKRD30B EML4 FIGNL1 CDH7 MTCL2 TMPO WNK1 KLHL2 ERCC5 SMPDL3B TUBE1 SHFL STYX TTF2 RNPC3 MVK TMEM100 KMT5B MALRD1 PFN2 SLC25A48 GMPS NAV3 LINS1 EHD3 MALL XYLT1 MTFR1 PIK3R5 PLAG1 GK EFCAB10 ITGB5 TLDC2 TMEM156 EIF3G NKD2 AKR1B1 CD300LB MC2R COL12A1 BORCS5 GFRA2 MT-ATP6 OGDHL GALNTL6 FAM107B CHAF1B UQCRC1 CFI NELFB F13A1 FKBP5 CACHD1 MOSPD2 OR56A3 DGKI ARV1 CFAP161 STC2 KRABD3 LUZP2 SFT2D1 SPINK5 PAMR1 IQSEC1 TATDN3 GPM6B CACNA1I RUNDC3B FOXE1 VNN1 TEAD2 EHBP1 ANO2 TMEM243 TRIM5 C21orf91 PGM3 DCDC2 C3 SLC38A9 TMEM183A PRKACB DRD3 ABCA13 MICU1 ATG101 ADGRL4 YTHDF3 ZC3H6 STK33 TXN TNFRSF1A RBM24 JAZF1 COPE MYOF XDH ZAN CCDC3 GPR142 PEX11A SLC35H1 CACNA1H PLBD1 MOSMO UBXN2B PTPRZ1 TMEM192 DYNC1I2 BCDIN3D URB1 SMYD3 ARMH4 TSPAN12 SLC6A6 PSMA3 GADD45B HCFC2 ANGPT1 AZIN1 GGT1 CD9 NOTCH2 TFB2M NINJ2 TM4SF1 COL4A3 ACTR8 MED20 PANK3 MAP3K12 GMCL1 SLC10A1 C4orf17 KLC4 NPEPPS CCDC124 DRG1 SCRG1 ACMSD BUB3 C1QTNF7 ZNF793 GLS2 TBC1D2 INTS14 SPART MSRB3 KCTD1 PRKRIP1 SCIN ZNF100 METAP2 TPO CD83 CTNNA2 STOX1 DTHD1 AMPD1 FMO3 VWC2 IL33 APAF1 HMGB2 DNAJC2 PRR18 CDH8 MTTP AADACL4 REPS2 FAM229B CSF1 SYNJ1 GPRC5B DLGAP5 IQCB1 COBL DAB1 TMEM70 RALYL TBX20 HERC5 MAGT1 DOP1A CLASP1 VWF NBPF26 EPB41L4B MECR HERC4 ANKH GAPVD1 CIMIP1 NELL1 PRX ACVR1 SELENOM AP3S1 SHISA9 FBXL2 LRAT ADGRL2 CMAS ARID4A GREB1L C19orf38 GALNT15 USP53 PHLDA3 ANO6 DLGAP2 CEP20 FEZ2 ROPN1 MRPS33 P4HA1 ANKRD33B FRAS1 DYNLT5 SFRP4 IL17RB EFCAB5 NHS POU2AF1 MILR1 SRGAP1 DPF3 PKIB TOR4A EDC3 STK24 PPM1F ALK IKZF2 UGDH CLEC1B CDH19 ALG14 PLCD4 NCOR2 RAB10 DUSP22 CDH6 ZMYM3 LSM6 RHOH ORC4 CARD11 ALKBH8 HPCAL1 GDNF PCDH9 TCEANC2 CLCA1 NMU TH RNF217 MICAL3 ATP6V1C1 TRA2B MRPL41 KIF11 ACADSB SMKR1 NTRK1 ELOVL6 SLC25A51 CERS1 NTM PRKCB TMPRSS7 RPAIN MMP3 PCDH11Y ZIC1 ENPEP GPN3 CCN4 SGF29 LRP6 NEIL3 PITPNC1 ZBTB7C TTLL7 NDUFB3 UBTD1 SLC1A2 DUS4L DNAI7 AGTPBP1 SYT14 SMTN SET HERC3 PARP10 ADAMTS3 FOXI1 GOLM2 MOGAT3 UTS2 CLEC7A ZNFX1 DNM1L CEP83 DCDC1 EFHC2 CHN2 ARHGAP18 SH2D4A BRWD1 BTBD17 ZRANB2 CLEC12B TUBGCP4 TUBA4A DHX35 SLC31A1 MT-ND6 ZNF573 ASB4 CNST RRH HOOK1 VAT1L BMAL1 BCCIP IL1RAPL1 ASPG THSD4 C1orf21 CLEC9A MYH4 AMY2B DCDC2C ZNF283 DBF4 SUGT1 HEATR1 FBXW7 EEPD1 KRT6B RTKN2 ZDHHC2 ADH7 DERA PHEX LGI2 RIMKLA VIT UTP20 SHISAL2A LAMP3 SLC17A5 TRPM8 HEBP2 TNFRSF11B UBQLN4 C10orf67 ERBIN GARNL3 MTIF2 VSIG2 NWD2 ZNF516 PNLIPRP3 NCBP3 PLSCR5 TRPC4 FOXJ3 GPBP1L1 ARMC2 SLC22A23 LIG4 AASS CCS FMO1 HELZ DOCK10 NRN1 CD55 USP44 CRY2 GRB14 LIMK2 SEL1L3 SLC12A7 SEC11A PCED1B CEP78 PTPRO COL16A1 DCTD PLRG1 SNX10 SLC15A3 FRRS1 STAU1 SIPA1L1 STK32A NKAIN2 LY96 ILKAP ADAMTSL1 DCUN1D1 IGSF5 NEBL TRIM9 SACK1F TSLP PTN ADAMTS9 CACNG5 TM4SF18 FSIP1 KLHL30 GINS2 HRH1 ESPNL IL15 BRAF LRRFIP1 HS3ST2 HACD4 SHB KIRREL3 DOCK6 MARCHF2 PRDM14 SPATA13 MYO9A IGF2BP3 FGF2 FOXQ1 B3GLCT GOLGA6L4 RFX8 IFI44 SKIC8 PKP1 NHLH2 ALKAL2 RASSF9 MINAR2 ESRRG CD99L2 WDR86 IFT81 OLFM3 CENPU DMAC2 ARID5B GRAMD2B LYPD5 GCNT3 EIF2B3 ZBTB16 MUSK RBM46 NONO MMD EPN1 MYOT DKKL1 DIPK2A IFT80 ACSL1 RBMS3 SLC39A10 TSEN2 KRT85 EXOC8 MACROH2A1 COA5 SLC16A14 SLC26A5 VEZT C1orf198 TCP11L2 OSMR CDHR4 MID2 AGAP3 TSGA10IP CDIN1 GLT1D1 SPEF2 SLC8A1 SPMIP10 CYP7A1 ABCB1 MRPL2 CCSER2 CHST7 EPDR1 MTMR10 CYFIP2 TRIOBP OR4N2 SZT2 AKR1C1 ITCH LAMB1 PLEKHG6 TMEM45A SIX4 DMXL2 TFEB EQTN TDRD6 CAB39 ATXN2L PSTK DET1 TSHZ1 CDC6 MATCAP2 AAGAB ALDH8A1 CLSTN2 ERGIC1 DPT LY86 MYLIP TAFA5 HOXA7 AOAH ISG20 UNG SVIL CCNT2 MRTFA MRPS9 NANS SNTG2 FNDC1 NR2E3 CYB561 UBE2N USP50 IKBKB SACK1D CD300A CTNNA3 WWC1 CAD NTF3 PKN3 MED8 LMCD1 SH3TC1 GRK5 NECAP2 PSG4 LBH CCDC14 LARS1 DPH5 ZNF703 PALLD PLA2G3 SGIP1 PCNP CACNB2 PODNL1 ZSWIM4 LDLRAD4 MLN PEAK1 ARHGAP19 GCOM1 DEPTOR SLC10A2 H2BW1 BIVM HAS2 CDK5RAP2 ABI1 APCDD1 HSPH1 KCTD19 ODF2L KCNH1 SFMBT2 MROH9 B4GALNT4 ITGB8 HIVEP2 MYO10 AMZ1 GRIK1 COL8A1 TRIM56 OPN5 SPRTN FAM81B HERC6 CA1 IL7R PAH ENPP6 LIMS3 PIK3R1 C10orf88 CABLES2 DIO2 SYCE3 GRAMD1B CREB5 NOS1AP RGS7BP KCTD16 EXO5 CNGB1 KLHL13 SYCN HSF2BP CACNA2D3 DNER RYR3 SENP5 TRARG1 CAMK1D TENM4 TNS3 OR11H2 ILRUN SIPA1L2 FOXF2 ZNF226 SRFBP1 RRP1B ELMOD1 ARPC3 KCNIP1 VSNL1 RBBP8NL ABLIM2 PPP2R5A KCNN3 CCDC170 CACUL1 SOX13 PRDM16 CLNK NMBR TUFT1 NPAS2 CADM1 PLCXD3 KATNA1 SPHK1 EXD3 KTN1 DACT3 HDHD5 SLC14A1 RAE1 TNFSF14 PHYHIP TM2D1 RECK BTLA RASA4 CD200 INSC TC2N SOD2 STAU2 MYH1 POGLUT2 CKAP4 DGKB CXXC5 SGMS2 PLD5 RGS6 GLCE NUB1 NUP35 SMG9 FTCDNL1 IGF2BP2 ERBB4 GRB7 SRSF5 WDR36 ADAM33 COX6B1 RBX1 RNF185 KRT25 C1orf167 SLC25A3 AGAP1 GLIPR2 COMMD7 CASP8 ARSI NOVA2 RNF157 CEP85L KCNH8 TSHZ2 A2ML1 SSTR3 SPATA6 MRPL37 DOCK2 NPAS3 HOXA11 ST8SIA4 ALDH1L2 ESX1 FARP1 SHISA4 HHIPL1 SLC27A2 TP53BP1 PSMB7 MT-ND3 GNPNAT1 KLHL8 TMEM87B MAPK8IP2 COL25A1 PPP4R4 GBP4 CCDC181 SLC41A2 KCNJ5 TICRR SDAD1 HTR4 CHRM5 PRKD2 CD33 ZC2HC1B ANTXR2 UAP1 OSTM1 PAPSS1 CFAP221 PUS7 SF3B1 SLC30A10 LECT2 TAMALIN HAND2 ELAVL2 GLMN CABLES1 LRRN1 CABIN1 ST8SIA6 TM7SF3 FH PHF2 ITGA9 LRTM3 USP26 PLA2G2A ST13 PAQR5 KLHL29 NCOA7 PDE1A LMOD1 HSF5 SPOCK3 ZNF831 PYURF WDFY1 RNF212 LRGUK UBAC2 CFAP210 WDR91 CCDC85A POLR3B C12orf42 TMTC1 SGCG TLK1 TBC1D15 VEPH1 HSD17B11 PDSS1 LRP12 SLC26A6 CPT1B PAK2 ADGRG7 GPRC5A JPH1 GPRC6A TRMT5 SLC35E4 RHBDD1 ABO TMEM47 LYPD6 GRIK2 SLC2A12 NDUFB9 SLC5A8 CHODL ERC2 TLE1 COLEC12 PIGZ ZNF335 NAPEPLD NUP210 FASTK GLDN ZNF608 LRRC7 SERTM1 HS1BP3 PEX3 CNOT6L AQP4 IL1R2 GTF2A2 ADCY7 TTLL5 LTV1 ALDH7A1 AVPR1B RPA1 ADAMTS18 ZNF44 MTO1 PHF3 COL2A1 C14orf93 TAAR2 SOX5 LPCAT2 RINT1 CUEDC1 LAMA2 CHD2 POU6F2 FRRS1L STIL GABRB3 CDH10 FREM1 GIGYF2 TNFSF13B DLG5 SCN2A HES1 ACYP1 LRRN2 MPC1 PTP4A1 MEIS3 ADCY2 SLC25A36 FAM199X LGALS3 ACVRL1 ZC3H12B LRP1B TUBD1 HIPK3 FDX1 EED CNTN3 FYB1 DCLK2 ZCCHC24 ASZ1 SLCO3A1 TMEM140 EMILIN2 MAML1 RAB3GAP1 DOCK8 NKD1 KLHL1 SENP6 PRIM2 GCLC TMSB15B TTC13 MCCC1 USP15 IL4R TFAP2C CRACDL GABPB1 ERLIN2 CALML5 FOXO1 CHKA TAFA4 SDK1 CTNND2 NUTM2G FGG

Column: ccr-24-1240_supplementary_table_6_suppst6.xlsx-Supp_Table_6-Supplementary_Table_6
Genes (1945): SMAP1 USP4 NSL1 EBF2 ABR IL20RA QTMAN CFAP161 AADACL2 RAB31 SOD2 CDKL5 ANKRD22 RPAP2 MUC6 CCSER1 CALM3 MFSD6 ELF2 VLDLR SPRYD7 RASA2 MTRF1 AP3S1 PHIP ERLIN2 TENM4 TET1 WDFY1 HSPA9 PEX7 KLHL8 CD6 ARHGEF28 MAML1 LMNTD1 RASEF RAI14 CYP2F1 CFAP210 UTP20 MYO1D ZNF608 HELB DPF3 ELMOD1 THAP12 ELF1 MIIP ENOX2 IRF6 EIF2AK4 LOXL4 PLEKHM1 NUAK1 UBE2U PAM DDX27 FGD6 RHAG L3MBTL4 H6PD MYO9A CSMD1 PDCD1LG2 MDM2 RTKN2 CLK1 TPP2 ERV3-1 SMCO2 EMILIN2 HADHA PGM2 LTBP1 POLR3B AFF1 ASB5 KNSTRN GDNF STAG2 GPC6 CD44 CA1 TMSB15B HELZ BTG4 GAB1 ENTREP2 FOXO1 INTS1 UGT2B15 FRMD3 DCLK2 IL18 RWDD4 MARS2 ADA HIF1AN TFPI RPS4Y1 BCLAF1 KCNK10 PLEKHA1 PFKM LRRTM4 NHLH2 SNTG2 MPP7 SMYD3 FAM20C AGMO CLMN PRELID3B PPP2R2C SPECC1L SYNJ1 STK39 KCNK9 ARHGAP28 MRPL13 SEMA3D TPSD1 UBTD1 TERF1 FAM241A ST7 EMC2 NMS GALNS PDS5B ZBTB20 KIRREL3 ERH BLTP3B PIK3CA COL14A1 CAMK1D GAD2 KCNN3 DMRT2 FKBP15 SLC26A5 LRIT1 CXCL13 MYLIP SPIC HHIPL2 IL4R GGA1 DSC3 GLT1D1 DEFB118 GOLM1 CAPSL SLC25A48 CD101 FHAD1 SYNPO2 GJE1 CHKB AVEN NEB BCL2L2-PABPN1 PLCB1 CACNG2 ZFY GRIN2C FCAMR FEZ2 PGAP3 EIF3B KCNT2 CLEC6A MUSK VWDE IKZF1 HLA-DRB1 E2F5 KDR MEI4 SOCS4 EFCAB5 FZD7 SHE PPID LIMCH1 CARD11 IL7R SLIT2 CHMP1A CD99 MEX3B BMF PRDM6 ZNF492 PITRM1 NUS1 MTHFD2L RASGRP3 CEP85L CREB5 GABRG3 DGKI OPCML GLT8D2 ZFAND1 MRRF NDUFB9 ASCC3 DCAF15 SH2D2A CIMIP6 KCNMB2 TRPC4 USP40 ZNF80 RRH PIK3C2G WDR49 KCND2 TMCC3 MCCC1 DNAJB4 RBX1 HMGN3 TBC1D4 ZDHHC11B HECW1 DGKH ETFDH SYPL2 TSLP MRPL2 IPO11 H2BC15 COG6 KLHL1 NLGN1 LYPD4 ADAMTS16 ACSL1 ABHD12 KLC4 ZNF100 TPM1 RCC2 CNTN1 GPRC5D ETV1 SNRPN CHST10 GAS2 PZP CASD1 ADORA1 SFRP4 BPIFC LURAP1L MED12L SRP68 KATNA1 RCN1 CA13 HAP1 MAF CELF2 RNF169 STAC UBXN7 BCO2 TRMT9B CD70 GAR1 SERAC1 SMARCA5 ZNF234 B9D1 PLEKHG1 HSD17B2 CACNA1D ESRRB NPAS2 RIPOR2 TEKT5 CDH1 NIF3L1 CLCA1 ZNF432 VNN2 C4orf17 SEC14L5 NLGN4Y PDC ALKBH1 ELMO2 ZCCHC14 CLRN3 IRAG1 SGCE STMND1 SLC13A3 SNX19 ZBTB44 HTR3B WDR20 RIF1 RABL6 PER2 USP15 RARS1 COL5A2 CEP43 CPT1B NECAP1 ANKRD30BL OR10G6 PRLR RNF212 LRRC40 TUBD1 MLLT6 ADAMTSL1 SCUBE2 GLIS3 TNFRSF10A TNK2 HSD17B11 PPP1R12A SLC26A6 WSCD2 C1QTNF9B FAM234B NINJ2 ANOS1 NIBAN1 ADAM19 KIDINS220 MPHOSPH6 SCN9A SLC39A9 AGTPBP1 ZDBF2 TULP4 SLC6A9 VEGFC USP50 FGF1 C8B TMC1 RPA1 WWC2 UCHL1 FBXO11 MAPK1IP1L EGFLAM IDE PNLIP VWC2 ADAM33 TRMT11 PLCL2 CEL SH3RF1 LACTB BCAP29 ADH7 DBR1 DNER SAMD4A KRT75 SLC27A2 C9orf85 AGPS EXOC7 OSBPL3 DYTN MKNK1 ELOVL6 NRP2 NEIL3 SCN2A CR1 PODN ASIC1 PRKAA2 KIAA0825 EPRS1 GPR180 BTG3 KIF1C MME SCRG1 FH HYCC2 NRG1 SLC15A5 MMP21 OR14K1 CLEC7A C20orf173 KCNIP4 SEC11A NBEA CDIN1 C1orf198 C7 SIRAL2 KLHL42 BRD4 RBMY1D YTHDF3 PKNOX2 FAM86B2 MTCL3 STT3A GTF2A1 SRBD1 ATP5F1E CECR2 PTPRJ DLGAP5 PDE1C TDRD3 NPEPL1 INSC PDE3A SERPINE2 NES TLE1 RELCH SIM2 FBXW7 ITIH5 CAPN14 WDR86 PKN3 LONRF2 SLC15A3 ZBTB48 TMEM260 SLC41A1 DLD PDE6D ZNF350 ARPC3 DLST ARSJ ECD EMC7 MARCOL SYT14 CMKLR2 DOCK2 TMEM51 PECAM1 ESPNL CCDC144A RANBP3L ACTR3 ADAM10 PDGFD ANKRD50 NCKAP1 ARL1 NKX6-1 STK24 HMGXB4 ATG10 FKBP5 PHEX SEMA3E SCN1A NKD1 CHEK1 TCAIM JARID2 APCDD1 EHF SLC38A6 COL19A1 ITIH2 DUSP19 AGTRAP CDH20 TPRX1 ZNF658 DCAF17 LMBRD1 CYB561A3 TMPRSS15 TMTC1 PLPP2 DMBX1 SGO1 HS3ST3A1 IRAK3 KLHL2 AOAH SASH1 COX18 ALG5 EEF1AKMT1 CENPU ASB3 ROR2 TRAM1 DLGAP1 ZAN PITPNC1 CORIN ERGIC1 TBXAS1 PRPSAP1 BTBD1 CPQ PCNX4 DOP1A TLDC2 ADAMTS3 CALB1 MTTP TRIM45 HCFC2 RGPD5 TXNDC16 PLA2G4A CPT1C PTPRB ATXN2 LRRCC1 PPHLN1 SLC6A15 TARM1 SMC1B C8A BBOX1 LRBA ZC3H8 OPRD1 SPATA6 FRMD4B TIGIT THOC2 VNN1 TRIM54 CRISPLD2 ADCY2 CKAP2 TSHZ1 CYB5R5 CADPS KIF26B EMILIN3 C1QTNF7 MILR1 ZRANB3 H1-2 PCGF2 CDH10 ISM1 NPFFR2 HS3ST5 SLC35E4 ACYP1 RHOJ KLF3 DCT COL7A1 ENTPD7 HPF1 SHISAL1 XRRA1 IL1R1 PERM1 B3GAT2 ZMYND8 BMX ARAP2 SERPINB5 CD274 STK32B HS3ST2 CLEC4D LSP1 CDH2 WDR31 RAD51AP2 TMEM138 NT5E GHRHR PATE4 SERTM1 GRID2 SLC30A8 DOCK8 MRM3 GEMIN4 ASZ1 NIM1K PODNL1 NCKAP5 CCDC172 PLCXD3 GFI1B SNAP25 CLCA4 NFE2L2 COX15 NOX5 LFNG GREM2 PPP2R5E VPS13A ZC3H15 CHI3L2 OLFML2B CCSER2 SREK1IP1 CNTN3 PRPF39 C1orf146 TSPAN12 LDB2 REPS1 ZFPM1 MIA2 ZNF226 FGFRL1 CFI MRC1 TPPP RHOBTB2 CLDN14 SLC40A1 PTPN1 N4BP2L1 CRELD2 FOXI2 PDLIM5 BTBD17 LPAR1 NELFB SPINK5 SPTBN5 PKIA SLC8B1 PDCD10 SHISA6 VCAN CPSF2 ITGB1BP2 ZEB1 MITF ALPK1 PTGR3 EPS8L2 CALML5 RPGRIP1L NEK1 C11orf65 CDHR1 RAB3C PLCB4 NPW GLYAT SRSF11 PPFIA4 CERS6 DCTD NLRP2 TOP1 RYR3 SVEP1 SGCZ GALNT12 APBB1IP NR3C2 CNTNAP5 ZFP64 FMO3 DYNC1I2 FGF14 KCNN1 DNASE1L3 FREM3 PTPRF PPP6C CFAP77 RASGEF1B SYTL4 DRD3 COBLL1 NACC1 IL13RA2 CLCN3 CHRNA7 PSMA5 AMMECR1 GDF15 RYR2 MYSM1 TBL1XR1 FBLN7 TRPA1 SMARCD1 KMO RNF183 H2AC6 PTCHD1 FBLL1 AEN C1orf53 SLC27A6 TENM3 CCDC17 EFCAB9 STAM2 KRT38 CFAP90 TMEM192 NOL4 LRP6 UPK3A CHD2 CTRC RUNX2 PLEKHG3 ZNF423 GLMN CYP21A2 GALNT16 ATP13A1 CACNG4 MMD2 GPR142 RNF185 MIS18BP1 CDC50A SBSPON COQ10B RPS6KB1 STARD8 SCN7A KBTBD6 MIPEP CHODL CACNG1 NFIX VIP GATA4 ERGIC3 EPB41L4B RNPC3 MMS19 SCNN1B TRNT1 TIAM1 ZNF84 SYT1 UQCRC1 BRWD1 WAC CAMK4 ABO SART3 TMPO GPRC6A MEIS2 SVIP NASP ADGRE2 CCDC90B CYB5A FOXA3 DLC1 PHF2 NCOA7 ACVRL1 CCDC25 RERG CPEB3 IDO2 LRRC2 NMNAT3 COL6A5 DENND2C HK3 AP2M1 SLC25A20 SMAD3 CCAR1 GRIA2 PTCHD4 STX16 MOAP1 ADGRL2 MANSC4 SLC9A3 CHL1 SCYL2 ABLIM3 INSL5 TOGARAM1 SHOX CEP135 DTX2 DAPK1 MFAP1 CHIC1 HSD3B1 RBIS FSHR UROS B3GALT5 CNOT6L EPHA3 CAMSAP1 LCK CLOCK SLC35F3 SKAP2 MED13L PPP4R3A ACADSB PRPF8 CTNND2 DDX5 VAX2 MAOA SEMA5A HSPG2 LEF1 PARD3B FILIP1 RECK GPR15LG RALYL DDX11 BPTF TLN2 ITGA9 RNASEH2B TNFRSF1A HAS2 ANGPTL5 PDE3B ALDH8A1 APELA NMBR CKAP4 UTY HIVEP2 DMRTC2 SGMS2 NFAM1 SMC6 C3orf62 EPHA7 PHF3 GADD45B OPN5 TTLL5 GALC TOM1 ARHGAP21 PDHA2 CDH17 MTPAP SLC7A11 WDR62 UBE2W KBTBD8 PARP8 REST NR5A2 TM4SF18 TGDS MAP9 DYNLT5 KRT6B CBX8 IKZF2 HERC6 GYPB TUBB2B RAB38 IL17REL SEMA3A TLR5 ZGRF1 SUSD4 LMO2 IL6R ATP4B RASAL2 C3 TGFBI MSRA SIGLEC10 RNF141 BET1 TBC1D3K SLC1A2 KCTD12 SYCE3 TMEM216 ADCY6 AKR1B10 SLC35E3 PLGLB2 TIMM9 CARD14 DHCR24 LRP4 HACD2 NRP1 WASF3 MAN2A1 PKP1 MAPRE2 USP26 DCLK1 P4HA1 FMO2 ARHGAP20 ANXA7 NR4A1 GTF3C5 GMPS PAQR9 CERS1 FGF10 TINAG AMPH PDZRN4 SLC44A1 ROBO2 PKDCC ATRX OSGEPL1 ZNF699 SELL DNMT3A EIF3G CFAP45 PAMR1 TFAP2A TGFBR3 FGFR3 GRIK2 TYR C10orf67 MCM5 RAPGEF2 RPL37A SEZ6L2 FRRS1L ZNF354A AKR7L SLC25A3 ADCYAP1 PLEKHG6 SEMA6D CCDC34 EML5 LGALS3 VSIG10 ARMC8 ATXN2L SNX9 DCDC2C UNG KIAA1217 R3HCC1L THRB ASCC2 UCN RGPD2 RAP1GAP2 NFATC2 GALM METTL8 CNOT2 EVPL CATSPERD NDUFAF6 ATP8B4 EHD3 SLC6A6 NTM PSMA4 MPC1 GLDN DCDC1 LAMA2 DPH5 SMURF2 TMTC4 TMEM233 VSNL1 SPRYD3 CCZ1 GLRA2 NEFL PTPRE MED6 COL24A1 SMARCAD1 CLUL1 LRIT2 SULF1 CLNK PLIN3 SLC25A53 INS-IGF2 VWA5B1 SLC6A17 BNC1 WWC1 CAP2 CRYGN OTUD7A IGFBP5 ZNF614 RGL1 LMTK1 OPN3 ANGPTL6 WDR36 ACMSD YWHAG PPIL3 CD83 DNAJB9 PDCL2 NTMT2 NUTM2F GREB1L MRTO4 TET2 CAMK1G CPS1 CHMP7 STK26 CHRNB4 OXNAD1 OSMR PRDM4 PKD2L1 RCOR3 B4GALNT4 C19orf84 METTL2B TTK GPR160 ZHX3 ZNF117 OCSTAMP CENPI HRH1 MGAT5 SLC41A3 ITGBL1 CHSY3 VMP1 BDP1 ALG12 KRT8 GPM6B CCNT2 ASAP1 ADAMTS18 LRRC1 TXN CTSZ LRRC4C UNC13C HAPLN1 BFSP1 TMEM182 CDC26 FMNL3 FUBP1 PIK3R5 CCDC170 FIGNL1 ALDH1L2 CAPN8 ARRDC1 FASTK PTGIR PAXBP1 ELK4 F5 ARHGEF37 NPHS1 PRKCB ZNF775 SRSF5 CA3 FAIM COBL MELK RAB11FIP2 PSMB2 FAM107B LNPEP TAMALIN DNAJB6 NOL9 UXS1 HTRA1 DUSP22 KCNMB4 LRRC3B GMPR LRIT3 SPMIP2 ARHGAP11B BUB1B GRB14 TBC1D1 DNAJB12 TIMD4 DPH7 DMD VSTM1 BCL2L2 ENO4 NR3C1 CPVL MYCBP2 NAV1 TTC13 PIK3R1 DENND1B ADSL CFTR MYO5B CACNA2D3 CACNG5 ZNF408 MTCH1 ABCA13 DNM1L USP20 GALNT14 CMTM8 ZBED3 PRKCI MAGT1 BMS1 EFL1 PPARGC1A PANK3 MALRD1 ATP9A ERBIN CIMAP2 CYBRD1 DGKB NOVA2 MBD5 PRICKLE2 AGAP6 LDB1 ZP4 AGR2 MYH7B SH2D5 RINT1 STRADB SLX9 SLC43A3 ANO6 CHMP4C TNN GRM7 PTN FAT3 HIKESHI TNFRSF10D COL25A1 XDH ELAVL2 PNPLA8 PAWR CYRIB SSUH2 IL7 WHR1 SGTB COL1A2 APP PPP4C CCDC192 BACE2 U2SURP CDH7 SPAM1 C1QTNF3 SGPL1 ADGRB3 PTBP3 CFD VWA5B2 CEP95 TEK CNKSR2 CHD6 NMU NAPEPLD RFX2 IL21R PROX1 SLC10A1 ABCB5 PCF11 ZNF727 ADAMTS12 YARS2 EFHD2 TEX10 ZNFX1 SHB ZEB2 TNRC6B WDR76 TLK1 TSPAN18 LIMK2 CRCP GPM6A SALL4 NELL1 EIF2B2 SLC38A12 RAP1GAP IMPA1 PRR5 HTR3A PHTF2 SLC37A2 LMNA BPGM ILKAP RUNDC3B APAF1 ACAP1 NHSL1 DUS4L CCNQ SPINK6 SF3B1 PM20D1 TH PRKACB HSPH1 GNAS NPR3 OCA2 SASS6 SIK1 FLAD1 SNX20 GLS2 IL1RAPL1 DACT3 TTC9 CCDC169-SOHLH2 OPRM1 HMGXB3 CNTNAP3 HES6 PLBD2 SLC8A1 UGT2B10 STOX1 RBFOX1 IQANK1 PIK3R6 LMO7 ZMAT4 TUBB1 TAFA2 SHISAL2B ELMO1 BLID KCTD8 ADAMTSL5 ZNF215 WFDC8 TMEM70 RAD21 TENT5A ADGRL3 FYN EGF CCNK C4B TLCD4-RWDD3 PHF10 STAU2 NAV3 GHITM LGI2 AKR1A1 HERC3 AACS KLF10 ART3 SLAMF8 PKD1L2 FCGR2A MIDN PGPEP1 AK5 ADGRL4 SEC31B GULP1 HNRNPD RND3 SMAD5 GPR176 TATDN3 EGLN3 ZSCAN12 ARHGAP18 LIPC ST8SIA6 NMNAT2 CYP2C18 IFT70A YAF2 FAM32A DSP HTR4 FAM91A1 UBE2N TMEM89 CAST AGA TRMT13 C14orf39 TMEM245 MYB PNPLA7 ANKRD13C ATP2B3 LMCD1 CWF19L1 EVA1C PDCL3 SFT2D1 RGS7BP TMEM218 TMEM45A KDM3A ADCY1 UHRF1 MIPOL1 SZT2 PDGFRL MRAP CACNA1H SULT2B1 SLC9A2 CATSPERT CRTC1 BRINP1 UBE2B ZBTB16 GALNTL6 MEOX2 TMEM163 SLAMF6 ST8SIA4 UCN2 RNGTT SDS TM4SF1 BOLL IGFBP7 MED24 PPEF2 SLC5A8 UBE2QL1 RHEB PIK3IP1 ZNF169 XIRP2 NELFCD XIAP CPSF7 GABPB1 SLCO1C1 ATP1A1 FABP1 ZNF804B PGM3 KLHL30 IGFBP2 GPR156 SEMA3C LIMS3 ME3 CXADR PLA2G12A CNR2 CDADC1 OR4D11 DAB1 TAAR2 NUB1 ADCY5 ZIM2 SLC24A3 CTXN3 UTP23 ERBB4 HS3ST1 GOLIM4 MFN2 EPCAM GAPVD1 MDGA2 CA2 CAMK2B ZNF74 TRAPPC11 PLSCR5 DNAI4 CACHD1 NFYB TLCD3A COL12A1 ARL17B ANKRD2 KYNU NKAIN2 PIWIL4 PCNX3 IRAK1BP1 TRIP12 PAPOLG ABHD18 USP53 GALNT7 SORL1 EEPD1 BMAL1 ARHGAP35 GHR LEPR CYP3A4 NDUFB3 LATS2 TRIM61 KIAA0408 TRMT10A ARID3A PROK1 LDHC TMUB1 ATP10B ZNF343 FAM199X COLEC10 DUSP10 MALL SLC30A10 HERC2 MOXD1 LYRM1 LIN7A TCN1 PIGR AKR1B15 GALNT13 HCN1 CHN2 SYNDIG1 SRGAP2C SGPP1 LRP1B SLC35H1 MAFB FGGY ZNF385D CDKN3 TACC2 EIF2B3 SHISA4 ZNF831 FAT4 EDRF1 LUZP2 FANK1 NR2C1 CCDC42 ACSM6 PBX1 SPATA16 DDAH1 ZFYVE1 SPART ZHX2 CCNA1 CDK19 NKD2 MLPH SOX4 JPH3 VTA1 IFNA1 IL17RA ACVR1B CETN3 ATG5 PNLIPRP3 SEL1L MRPL41 ST8SIA3 ANKRD30B VAV1 WDR17 CABYR TUNAR C1orf167 CD69 NPEPPS XRCC4 EFCAB10 PPP3CA CCDC81 RGS5 ESCO2 PTCD3 MYRIP EP400 CD33 TMEM67 SDC2 CLEC1A TMEM26 RBM18 NCAM1 KLRG2 DTWD1 LMX1A SLC28A3 PRPF4 PLPP1 B3GNT7 CUTC SPTBN1 TPO GLOD4 TMEM183A SPINK8 CDH3 CLEC2A NUP35 FNIP2 NFIA RNF146 SCG3 PICK1 MRPS31 CD55 LECT2 MON2 USP21 HELLS MINDY2 TICRR PTTG1IP NDST4 FBXO34 TFAP2C HSPA5 PFKFB4 URI1 SLC5A10 PPP2R5C SNF8 IKBIP PLCG1 PIGK MALSU1 PUM1 LRRC7 BTBD16 KTN1 ORC2 FIBIN SMIM31 MID2 KIF11 BRAT1 GPR157 CORO1C RIT2 WNT7B C18orf63 GRIK1 RCVRN GCSAML ECHDC1 EED MROH9 H1-4 USP31 FOXP4 SDSL TECPR1 ARV1 PDK3 SPOPL INPP5K NTF3 PTPRU CABIN1 CDH23 CYYR1 PHGDH PCNP HEATR1 SPOCK3 FDFT1 F13A1 ELK3 LRRC25 DCAF4 ITGB2 ADGRG7 UBQLN4 DLGAP2 GALNT17 NDUFC2-KCTD14 FANCM APOBEC1 MLH3 EVI5L SAXO2 EPAS1 C1orf21 FAM135B ELL MAST4 FBXO36 QTRT2 ALDH1B1 FAM149B1 CTSB PIK3CB CYP2C19 COL15A1 NRN1 MYO1A PTPN3 DHRS2 TP53RK TJP1 SORCS1 SOX6 TTN PPP2R2A BAIAP2L1 ASB1 STK32A SPRY4 PIR RHOH ZMIZ1 LSM6 RGS7 POLR1A PCYT1B DEPTOR AMPD1 CDON CFAP418 SLC2A13 HEPACAM ISG20 CR2 ADAMTS9 LAMB1 USP33 MICU2 TFG CLDND1 SHFL ANKRD42 GNAI1 CNTN4 MOV10 DCDC2 PCP4 C2CD5 IL33 BCCIP CYP2U1 RXFP1 SYNJ2 PAH KBTBD7 MACROH2A1 PIWIL1 UNC5C GRM5 ZBTB4 MICAL2 GRB7 GCOM1 HPGD ADAMTS19 ZNF521 C21orf91 PPP1R36 CDC20B SLC24A2 SLC31A1 MRPS9 ANO2 AAGAB APBA1 LAMP3 CAPZA1 IL37 WBP4 TRPC7 SIRPA COL4A1 ZDHHC11 RSBN1L ERC2 CCKAR SAMD3 GASK1A TAS1R1 CD200 AMY2B CLIC5 CLSTN2 ST6GAL1 KIF17 TMBIM4 PRIMPOL GHDC ALK KATNAL1 RPS27L GPATCH8 CD99L2 ZFYVE28 DENND2D DYNC1H1 FYB2 STX7 N4BP2L2 ARHGAP26 ARL6IP6 GNAI2 PARK7 SLC7A13 TARS3 ZNF267 KNG1 GPBP1L1 SNX30 HBS1L ADM5 ATOSB ACRV1 DPT ALOX15B THAP5 CCDC179 LPIN3 LIM2 MPP2 HLCS TRIQK MXD1 NXPH2 NRXN1 SDK1 C4orf46 RIMS1 TBC1D15 NR2E3 CCL28 TEX35 LY96 SLC29A1 GFRAL ZNF385B PRKD2 GRK2 PPM1A ZC2HC1A GCNT2 RSPO3 USPL1 AGAP1 FBXW5 KCTD1 URB1 SRGAP2 SACK1E HINT3 PEDS1-UBE2V1 NRSN1 IRS2 NDUFAF2 SLC5A12 PLEKHM2 ARHGAP6 ASTN1 VGLL3 PRDM14 TACC1 LSAMP TMEM87B AK4 CCL21 RARB GGT5 CEP128 SLC71A2 CADM3 TBC1D2 SLC15A4 KANK1 TAFA1 CTH CDC42EP3 NCOA2 COX7A2 RPRM TNXB LGR4 ADGRG6 SRFBP1 DET1 NR1H3 ZP3 RBMY1E FGF2 CD36 NPAS3 LRP1 CPE CHDH SENP6 PGBD1 HSPB6 ARID4A ST8SIA1 TTLL7 CTSC ACRBP ANKAR PAX2 GPRC5A PRMT1 LRRN1 SLC18A1 EPHX2 SH2D4A CHRM2 VAV3 CDX1 SLC6A11 GLYATL3 DEFB119 COLEC12 MAPK10 GCN1 CDH18 MCUB LVRN MYO1C TRIOBP BCL2L12 ITGAM SLC67A2 ZNF395 LAMA4 KCNK2 CFAP20DC ITGA8 KLF14 HMGCS2 SLIT3 ENPEP GPN3 VWC2L LCA5 CFAP95 UCHL3 VARS1 CDKN2A MSR1 PRKG2 NECAP2 C2CD3 TACR1 PRKCQ CNTN6 PRPF40B TCP11L2 FREM1 MICAL3 VWF LANCL1 SLF2 MIGA1 SLC36A4 CATSPER3 SPINK13 SLC38A9 AGAP3 TFB2M CARF RSRC2 KLHL28 PPP4R4 BTBD8 PCDH9 BIK PTPRO KHDRBS2 HMX1 FRRS1 H4C5 RAB21 BTLA PCDH15 ADAM20 RGR NCBP3
